Gene lists read by software from the paper's tables and supplementary files (Rummagene). Names were converted to human gene symbols, whatever the organism studied; row order is not kept.

Genes (14): IL22, IL23A, IL6, IL2, IL15, IL18, IL13, CCR7, IL7, TNF, IL12A, IL10, IL17A, IFNL2
Column: ar3817.pdf-6-Unnamed_0

Genes (13): IL13, IL2, IL4, CCL20, IL17F, TNF, IL5, IFNL2, IL10, IL22, IL17A, IL15, IL6
Column: ar3817.pdf-7-Unnamed_0

Genes (12): IL13, IL22, IL17F, IL2, IFNL2, IL5, IL6, IL17A, CCL20, IL10, IL15, IL4
Column: ar3817.nxml--Unnamed_0
Caption: ST in most patients, although some were expressed in fewer than 50% of patients (IL-1**3**)  Cytokine levels (pg/mL) in patients with PsA stratified by LNGM.CSFIFN-γIL-1βIL-2IL-4IL-5IL-6IL-10IL-12p70IL-13IL-15IL-17IL-17FIL-21IL-22IL-23IL-28ACCL20TGF-β1TNF-αTNF-β

Paper: PMC3446467
